Paper: PMC12012972
Source: Rummagene, which extracts columns of genes from supplementary tables. Genes are given as human symbols even where the study used another organism, and not in the table's order.

Column: 12885_2025_14099_MOESM2_ESM.docx-1-Protein_name_abbreviation
Genes (10): ADAMTS4, DDR1, CCN3, DPT, APOH, IL15, ADAMTS1, INSR, TP53, ACTA2

Column: 12885_2025_14099_MOESM2_ESM.docx-2-Protein_name_abbreviation
Genes (8): CLSTN3, YY1, LGALS3BP, EDIL3, PPP3R1, TNFSF8, PKD1, PSMD1
